Paper: PMC7205301
Gene lists read by software from the paper's tables and supplementary files (Rummagene). Names were converted to human gene symbols, whatever the organism studied; row order is not kept.

Column: pone.0232735.s002.docx-0-Gene_s_in_nearby_region
Caption: between the individual SNPs with “log(obs)–log(exp)” and the progression of CAC are shown in (**S2A Table**)  a) Association of coronary artery diseases-associated SNPs with log(obs)–log(exp) and the 5-year progression of CAC in the Heinz Nixdorf Recall study. b) Association of coronary artery calcification-associated SNPs with log(obs)–log(exp) and the 5-year progression of CAC in the Heinz Nixdorf Recall study. c) Association of diabetes-associated SNPs with log(obs)–log(exp) and the 5-year progression of CAC in the Heinz Nixdorf Recall study. d) Association of body mass index-associated SNPs with log(obs)–log(exp) and the 5-year progression of CAC in the Heinz Nixdorf Recall study. e) Association of systolic blood pressure-associated SNPs with log(obs)–log(exp) and the 5-year progression of CAC in the Heinz Nixdorf Recall study. f) Association of diastolic blood pressure-associated SNPs with log(obs)–log(exp) and the 5-year progression of CAC in the Heinz Nixdorf Recall study. g) Association of pulse pressure-associated SNPs with log(obs)–log(exp) and the 5-year progression of CAC in the Heinz Nixdorf Recall study. h) Association of low-density lipoprotein-cholesterol-associated SNPs with log(obs)–log(exp) and the 5-year progression of CAC in the Heinz Nixdorf Recall study. i) Association of high-density lipoprotein-cholesterol-associated SNPs with log(obs)–log(exp) and the 5-year progression of CAC in the Heinz Nixdorf Recall study. j) Association of triglyceride-associated SNPs with log(obs)–log(exp) and the 5-year progression of CAC in the Heinz Nixdorf Recall study. k) Association of total cholesterol-associated SNPs with log(obs)–log(exp) and the 5-year progression of CAC in the Heinz Nixdorf Recall study. CHR: chromosome, BP: base position (hgBuild37), CA: coded allele, NCA: non coded allele, CAF: coded allele frequency, 95%CI: 95% confidence interval, CAC: coronary artery calcification, “log(obs)–log(exp)”: percent deviation from the expected (CAC5y+1). The association between each SNP and outcomes was carried out using linear regression in PLINK. The models are adjusted for age, sex and log(CACb + 1).(DOCX)  Click here for additional data file
Genes (43): ABO, ADAMTS7, ANKS1A, APOB, BCAS3, C2, CETP, CXCL12, EDNRA, FLT1, GUCY1A1, HDAC9, HHIPL1, IL6R, JCAD, KCNK5, KSR2, LDLR, LIPA, LPL, LRP1, MIA3, MRAS, MRPS6, NOA1, NOS3, PCSK9, PDGFD, PHACTR1, PLG, PLPP3, SCARB1, SH2B3, SLC22A3, SMAD3, SMG6, SORT1, SWAP70, TAF1A, TCF21, UBE2Z, WDR12, ZC3HC1

Column: pone.0232735.s002.docx-2-Gene_s_in_nearby_region
Genes (92): ABO, ACSL1, ADAMTS9, ADCY5, ANK1, ANKRD55, AP3S2, ARL15, BCAR1, BCL11A, BCL2L11, BRAF, C2CD4A, CCDC92, CCND2, CDC123, CDKAL1, CILP2, CISD2, CMIP, DGKB, DUSP8, FAF1, FAM234A, FTO, GCC1, GCK, GCKR, GIP, GIPR, GLIS3, GLP2R, GRB14, GRK5, HLA-DQA1, HLA-DRB5, HMG20A, HMGA2, HNF1B, HNF4A, HSD17B12, IGF2BP2, IL20RA, IRS1, JADE2, JAZF1, KCNJ11, KCNQ1, KCNU1, KL, KLF14, KLHL42, LPP, MAP3K11, MC4R, MNX1, MPHOSPH9, MTNR1B, NOTCH2, NRXN3, PEPD, PLEKHA1, PPARG, PRC1, PROX1, PSMD6, PTPRD, RASGRP1, RBMS1, RNF6, SLC22A3, SLC30A8, SMIM43, SPRY2, SRR, TCF7L2, THADA, TLE1, TLE4, TMEM154, TMEM163, TMEM18, TP53INP1, TSPAN8, UBE2E2, VPS26A, WFS1, ZBED3, ZFAND3, ZFAND6, ZMIZ1, ZZEF1

Column: pone.0232735.s002.docx-3-Gene_s_in_nearby_region
Genes (83): ADCY3, AGBL4, ASB4, ATP2A1, BCDIN3D, CADM1, CADM2, CALCR, CBLN1, CCDC171, CLIP1, CREB1, DMXL2, EHBP1, ELAVL4, EPB41L4B, ERBB4, ETS2, FHIT, FIGN, FOXO3, FPGT-TNNI3K, FTO, FUBP1, GALNT10, GBE1, GNAT2, GNPDA2, GPRC5B, GRID1, GRP, HHIP, HIF1AN, HIP1, HNF4G, HSD17B12, IFNGR1, ILRUN, INO80E, KAT8, KCNK3, KCTD15, LINGO2, LMX1B, LRP1B, MC4R, MTCH2, MTIF3, NAV1, NEGR1, NLRC3, NPC1, NRXN3, NT5C2, OLFM4, PGPEP1, POC5, PRKD1, PRKN, PTBP2, QPCTL, RABEP1, RALYL, RARB, RASA2, RPTOR, SBK1, SCARB2, SEC16B, SLC39A8, SMG6, STXBP6, TAL1, TCF7L2, TFAP2B, TLR4, TMEM18, TRIM66, UBE2E3, USP37, ZBTB10, ZC3H4, ZFP64

Column: pone.0232735.s002.docx-4-Gene_s_in_nearby_region
Genes (40): ABHD17C, ACOX1, ADM, ATP2B1, CABCOCO1, CACNB2, CELA2A, CFDP1, CLCN6, CRK, CYP1A2, FBF1, FBN2, FERMT2, FGF5, FOSL2, GOSR2, GTF2B, HFE, HIPK2, JAG1, MCF2L, MECOM, MKLN1, MOV10, NPNT, PAX2, PLCD3, PLCE1, PLEKHA7, PPP2R5E, PRKD3, RYK, SH2B3, SLC39A8, SSPN, TFAP2D, TMEM161B, ZFAT, ZNF652

Column: pone.0232735.s002.docx-5-Gene_s_in_nearby_region
Genes (48): ACE, ADAMTS7, ADCY3, ADM, ATP2B1, BDNF, CACNA2D2, CACNB2, CCDC141, CCNE1, CDC42BPA, CLCN6, CMIP, CPEB4, CYP1A2, DNM3, FBF1, FBXL19, FGF5, GPATCH2, HFE, JAG1, MAPK4, MECOM, MOV10, MRAS, MTAP, MYEOV, NEMP2, PDE10A, PDE5A, PKHD1, PLCB1, PLEKHA7, PPL, SDCCAG8, SENP2, SH2B3, SLC35F1, SLC39A8, SLC4A7, SLC8A1, SNX31, TASOR, TNS1, ULK4, WNT3A, ZNF652

Column: pone.0232735.s002.docx-6-Gene_s_in_nearby_region
Genes (38): ADAMTS8, ARHGAP12, ARVCF, CD34, CDH13, CEP164, CEP68, CEP83, CHIC2, CRACR2B, FGGY, FIGN, FN1, FNDC1, GATA2, GJA1, JCAD, KIAA0753, LDAH, LHFPL2, MRC2, NOX4, PALLD, PIK3CG, PRKCE, PYY, SCAI, SF3A3, SLC14A2, SLC20A2, SLC24A3, SUGCT, TCF7L1, THBS2, TRAPPC9, VAC14, XRCC6, ZNF638

Column: pone.0232735.s002.docx-7-Gene_s_in_nearby_region
Genes (48): ABO, ACAD11, ANGPTL3, APOB, APOE, APOH, BRAP, BRCA2, CETP, CILP2, CMTM6, CSNK1G3, CYP7A1, DLG4, DNAH11, EHBP1, FN1, FRK, GPAM, HFE, HMGCR, HNF1A, HPR, INSIG2, IRF2BP2, LDLR, LDLRAP1, LPA, LRPAP1, MAFB, MTARC1, MTMR3, MYLIP, NYNRIN, OSBPL7, PCSK9, PLEC, PPARA, PPP1R3B, SNX5, SORT1, SOX17, SPTLC3, ST3GAL4, TIMD4, TOP1, UGT1A1, VLDLR

Column: pone.0232735.s002.docx-8-Gene_s_in_nearby_region
Genes (66): ABCA1, ABCA8, ACAD11, ADH5, AMPD3, ANGPTL1, ANGPTL4, ANGPTL8, APOB, APOE, ARL15, ATG7, CETP, CITED2, CMIP, COBLL1, CPS1, DAGLB, FAM13A, FTO, GALNT2, GSK3B, HAS1, HNF4A, IKZF1, ILRUN, IRS1, KAT5, KLF14, LACTB, LCAT, LILRA3, LIPC, LIPG, LPA, LPL, LRP1, LRP4, MC4R, MLXIPL, MVK, OR4C46, PABPC4, PDE3A, PEPD, PGS1, PLTP, PPP1R3B, RBM5, RSPO3, SBNO1, SCARB1, SETD2, SLC39A8, SMIM20, SNX13, STAB1, STARD3, TMEM176A, TRPS1, TTC39B, UBASH3B, UBE2L3, VEGFA, ZNF648, ZNF664

Column: pone.0232735.s002.docx-9-Gene_s_in_nearby_region
Genes (37): AKR1C4, ANGPTL3, APOB, CAPN3, CETP, CILP2, COBLL1, CTF1, CYP26A1, FRMD5, FTO, GALNT2, GCKR, INSR, IRS1, JMJD1C, KLHL8, LIPC, LPL, LRP1, LRPAP1, MAP3K1, MET, MLXIPL, MPP3, MSL2, NAT2, PDXDC1, PEPD, PINX1, PLA2G6, PLTP, RSPO3, TIMD4, TYW1B, VEGFA, ZNF664

Column: pone.0232735.s002.docx-10-Gene_s_in_nearby_region
Genes (64): ABCA1, ABCB11, ABO, ANGPTL3, APOB, APOE, ASAP3, BRAP, CETP, CILP2, CMTM6, CSNK1G3, CYP7A1, DLG4, DNAH11, EFCAB13, ERGIC3, EVI5, FAM117B, FRK, GCKR, GPAM, GPR146, HBS1L, HFE, HMGCR, HNF1A, HNF4A, HPR, ILRUN, INSIG2, IRF2BP2, KCNK17, LDLR, LDLRAP1, LIPC, LIPG, LPA, LRPAP1, MAFB, MTARC1, MYLIP, NAT2, NPC1L1, PCSK9, PHLDB1, PLEC, PPARA, PPP1R3B, PXK, RAB3GAP1, RAF1, SORT1, SOX17, SPTY2D1, ST3GAL4, TIMD4, TOM1, TOP1, TRPS1, TTC39B, UBASH3B, UGT1A1, VLDLR
